Paper: PMC2717977
Source: Rummagene, which extracts columns of genes from supplementary tables. Genes are given as human symbols even where the study used another organism, and not in the table's order.

Column: 1471-2407-9-198-S4.xls-Additional_file_4-Unnamed_5
Caption: the average threshold cycle number observed for the Line-1 primer in cancer cell DNA [1**4**]  Additional file 4Primers for genomic qPCR  Click here for file
Genes (11): HRAS, CDKN2A, IRAG2, BRAF, KRAS, NRAS, CACNA1C, MYC, BCAT1, PIK3CA, DNAI7

Column: 1471-2407-9-198-S5.xls-Additional_file_5-Additional_file_5_Gene_Expression_Assay_number_and_primer_probe_sequences_for_qRT-PCR
Caption: GAPDH as an endogenous control. The primer/probe sets used are shown in Additional file **5**  Additional file 5Gene Expression Assay number and primer/probe sequences for qRT-PCR  Click here for file
Genes (6): ETFRF1, BCAT1, IRAG2, GAPDH, KRAS, DNAI7
